Gene lists read by software from the paper's tables and supplementary files (Rummagene). Names were converted to human gene symbols, whatever the organism studied; row order is not kept.

Genes (5): BCL2L11, BAD, BID, HRK, PMAIP1
Column: Table_2.XLSX-Feuil3-Unnamed_6
Caption: data for MM and MCL cell lines when available (https://www.keatslab.org/data-repository) (n = 19) (Table **S2**)  Click here for additional data file

Paper: PMC6330761
